Source: Rummagene, which extracts columns of genes from supplementary tables. Genes are given as human symbols even where the study used another organism, and not in the table's order.

Genes (5): ATR FOXK2 KITLG PTCHD3 STATH
Column: 415_2022_Article_11506.nxml--WM_Tract
Caption: cohort of classic infantile Pompe patients compared to the reference group (Fig. 1, Table **2**)  Tractography results in patients with classic infantile Pompe disease and healthy controlsMedian (range)SLFControlILFIFOSTRCSTPTRATR

Paper: PMC9971081
